Paper: PMC12242768
Gene lists read by software from the paper's tables and supplementary files (Rummagene). Names were converted to human gene symbols, whatever the organism studied; row order is not kept.

Column: gkaf665_supplemental_file.pdf-0-REAGENTS
Genes (17): UQCRC1, ATP5F1A, GRSF1, POLRMT, NGRN, DHX30, COX4I1, FASTKD2, MT-ATP6, MT-ND1, NDUFA9, FASTKD5, SDHA, RPUSD4, PRDX3, UQCRC2, ELAC2
